Source: Rummagene, which extracts columns of genes from supplementary tables. Genes are given as human symbols even where the study used another organism, and not in the table's order.

Genes (15): CSF2, JAG1, PDPN, PTPRK, ADAMTS1, TNC, PDGFB, MET, SORL1, ITGA2, ITGB6, THBS1, ITGAV, SERPINE1, SPARC
Column: 41388_2024_Article_3091.nxml-Table_1-COL_H_NINV_Signature

Genes (15): WNT7A, CD55, CXCL1, SEMA4B, STC1, TIMP1, SH3KBP1, LOXL2, FUT8, WDR72, PTK2B, IL24, BEX4, CCDC25, IL33
Column: 41388_2024_Article_3091.nxml-Table_1-SC_H_NINV_Signature

Paper: PMC11315671
